Gene lists read by software from the paper's tables and supplementary files (Rummagene). Names were converted to human gene symbols, whatever the organism studied; row order is not kept.

Genes (581): FOXP4, RPL17, NPTX1, C3AR1, PTCH1, GPC6, FEN1, DIPK1B, CIDEB, GAL3ST3, ENPEP, TSTD1, BRCA2, HS3ST2, KCNG1, SLC25A27, GSTT2, PHLDA1, ADAM23, LRATD2, HOXA3, TTC9, TM7SF3, LIPG, BAALC, TSPAN2, FGD4, EIF3F, SST, GOLGA8N, FOLR3, SPAG17, GABRE, PRR5L, QPCT, RGMA, WNT3, EBP, LRRN2, CX3CL1, CNIH3, SGCG, FGFR2, PLCXD2, MGAT3, CDC6, MDFIC, PPP4R4, MLLT11, ELANE, RBM47, TMEM132B, LDLR, PTEN, MAN1A1, PPARGC1B, KLHL4, DOCK10, KCNB1, CIB2, ATP1B3, ADCY8, DNER, TREX2, SNAP25, ALDH1L2, CCDC85A, PTH1R, HHIP, SHISA9, IFIT2, IFI44, PCSK2, CDC42EP5, IFI44L, GAD1, ABHD12, STARD4, SLC27A1, CDS1, COL9A3, RPL13, SLC20A1, HMGA2, IQSEC1, SDC2, ERG28, FAM180A, TNFRSF11A, VWA1, YPEL3, FGFBP2, C6orf141, PPP1R3C, SCNN1D, DSC2, INSIG1, GLIPR1, COL8A2, SNX8, HID1, MSRA, TPM1, EBF3, B3GAT3, JDP2, FGFR3, RPL27A, ANXA8, FOSL1, ABI2, DTNA, ADAM22, ABHD2, FABP5, KRT86, ZNF337, VEPH1, C4B, ZNF273, PRELP, RASGRP3, TMC6, RAC2, SIGLEC15, SERPINA5, CTSS, TSPOAP1, MAP7, CIRBP, PCK2, CLSTN2, LTBP4, KIAA1614, EPYC, CTSK, FKBP5, CA3, RRAGC, HERC5, ARRB1, CEACAM19, TIPARP, HR, KBTBD8, MYOZ3, DUOX2, LBH, CROCC, OLFM2, ECHDC3, WSB1, KIZ, CREG2, C4A, FBXO44, CRHBP, SLC47A2, RPS8, ANXA10, ABLIM2, RUMY4, KLHL30, NTRK2, TRAPPC6A, GSTM5, MAOA, SELPLG, MX1, C1QL1, INMT, GBP4, GCHFR, ITGA2, JADE2, IFI6, DEPP1, GNPTAB, ST8SIA5, ZNF22, JAK3, RPL10, TSPAN12, NTSR1, HOMER3, GCNT2, DRAM2, SEZ6L2, EREG, RECQL, TACR3, RPL7, ANPEP, MLXIPL, SBSPON, FGF11, KRT8, FILIP1L, NLRC5, IL4I1, CKS2, TNS3, PDP1, TRPM8, CCNG2, ARRDC4, SAMD9, TMT1B, CXCL11, IFI27, PRRG4, EFNA1, PLA2G15, DRC3, TMEM150C, FOXD2, LAMA3, PLCL2, SNCG, FMN2, CHRDL2, TNFSF12-TNFSF13, C14orf93, RPL5, PI4K2A, MX2, MXI1, ASAP3, MKNK2, SMIM3, LSS, PCDHGC5, DOP1B, EGF, TBL1XR1, DAB1, TMEM37, KRT7, RPL13A, COL15A1, TNFRSF12A, ARHGEF25, GAS1, GALNT5, ID4, SERPINI1, ITGB2, TLE6, SYT1, ATP13A3, FOXA1, DCBLD2, CDK5RAP2, RORC, LPL, TUBG1, DOK5, GOLGA8G, KCNT2, GOLGA8R, SAMD11, EMB, TMEM171, TRIM67, GALNT16, MYO15B, DPP3, DDX39A, MAP2, CPQ, SPINT2, RIGI, RPL15, TACR1, MRAP2, EEF1A1, RGS4, NRROS, RNASE4, CMPK2, IGFBP2, NME1, IDO1, RSPO1, SLC2A9, ADAM12, SYNJ2, TDRD7, SHC3, PTPRB, PDZD4, SYT14, PGM5, OASL, GSDMB, SCUBE1, ASPN, SCUBE2, PDE1A, USP18, CCDC68, SERPINA3, SRRM3, RRS1, EFEMP1, TMEM217, PHGDH, COL11A1, AFF3, CCNB1IP1, OR51E2, CCN2, MINAR1, CTSF, SETBP1, NEBL, CA9, SYT7, ARPC1B, HSD17B7, TCF7L2, TAFA5, CTHRC1, RPS3, IGSF1, CCL5, CUBN, MAGEL2, LGR5, PHLDA2, PODXL, SCD, NCEH1, OAS2, TMEM163, DUOX1, MSMO1, EEF2, ELOVL6, CDK18, TUBB3, CDH8, FOS, OPLAH, CDCA2, SAP130, GIPR, PPFIA4, COL6A6, MFF, VAT1, DPF3, OAS3, OSBPL3, GHR, IFNE, RAI2, PLS3, MYO1E, ISG15, SIAE, INHBB, KRTAP2-3, ITPRIP, GDNF, B3GALT2, VAMP8, MFSD1, ZBTB25, IFIT1, PGGHG, MET, SULF2, KCNQ5, CFD, GPR39, ABTB1, ADGRL4, INA, SFRP4, LTBP1, VSIR, SLC40A1, MICB, TMEM200A, A2M, PRRX2, BCAM, TMEM255B, GLYCTK, LIMK1, CENPN, HMGCR, ITGA10, RPL3, SCN2A, PNLIPRP3, TNK1, KCND3, ARMC9, ARHGAP22, KAZN, C1QTNF2, HYAL1, ST3GAL6, HERC6, MECOM, SAMHD1, DIRAS3, SERPINH1, FAP, ZNF467, FUCA2, KRTAP1-5, SPINT1, SH2D5, PSG5, STRIP2, DPP4, RAB23, FXYD1, COL1A2, EPGN, RAB39B, HECW2, SOCS2, DKK1, COL4A3, HMGCS1, PCSK6, CLMN, CTSC, CELF2, MEIS3, OAS1, ITIH6, IFIT3, C17orf107, RGS17, RPL4, LEP, FRMD5, TMEM233, STON1-GTF2A1L, GSTM1, SPOCD1, OPN3, CCDC3, GMPR, RIMBP3, NRP1, PDE8B, CEP170, MASP1, RP2, COMP, C1QTNF3, TBX3, TLR6, F13A1, PSMD2, THSD4, TRIL, CCDC80, COXFA4L2, SARDH, TMEM51, GK, SIX1, STMN2, SEC14L6, ECM2, GLMP, PHF10, TET3, S100A1, EMP3, DSC3, TUBB2B, TLE2, MDFI, RBMS3, FHL1, GPR68, CHST7, SAMD3, RPS23, GAS7, FGF12, ALX4, DDX11, MTHFD2, SHF, LY6K, TMEM178B, SLCO4A1, THBS3, GPAT3, NAV3, ULBP3, RFX8, EBF4, PDGFC, TPT1, SOAT1, PDE4A, IGFBP7, SULT1A1, MAGED4, DRD1, RDH10, MASTL, PBLD, VPS18, SAMD9L, CD302, NEFM, BST2, AREG, NATD1, PSAT1, RPS10-NUDT3, HSPH1, NOP53, NSUN7, KRT4, ITGB4, WWP2, SLC16A2, MMP15, HRK, TMEM91, MICALL2, KRT34, ATOH8, DUOXA1, MYEF2, BDKRB1, TGFBR1, CPED1, FMOD, IL33R, MCOLN3, HAUS7, TNNT1, SOX9, GLRB, PLXDC2, JAG1, CCNI, ATP1A3, SMIM29, EFNB1, CACNA1A, FAM20C, NOS2, KIAA1549L, SLC6A15, CLSPN, SCN2B, MAP1A, PDZRN3, FLVCR2, YY2, UPK3BL2, CD1D, MAP4K4, HMGA1, PMAIP1, TRIB2, SH2B3, MTFR2, FBLN5, FZD4, APOE, CYTIP, ARHGAP18, B3GNT8, DIAPH1, JPH2, NCR3LG1
Column: CTM2-15-e70322-s003.xlsx-sheet1-ENSEMBL

Genes (583): ITGB4, GAS7, TMEM91, CDCA2, TMEM37, CLMN, RFX8, TRIL, FGF12, VEPH1, C4B, RPL27A, CCNI, FGFR3, SCUBE2, TSTD1, ATP13A3, FMOD, COL4A3, TLE6, FOLR3, CPQ, DIAPH1, LY6K, RPL5, SIGLEC15, MASTL, SEZ6L2, ZNF467, MICB, ATP1A3, FGD4, PCK2, MDFIC, DIRAS3, VWA1, KIAA1549L, NRROS, SLC27A1, YPEL3, ATOH8, ABHD2, LIMK1, ECHDC3, SYT7, CACNA1A, NCEH1, FKBP5, EREG, PDE1A, MECOM, CENPN, CTSS, GALNT16, ZNF273, HYAL1, CDC6, SLC40A1, DEPP1, TIPARP, FGF11, ULBP3, RAB39B, TRIM67, LEP, TMEM171, KLHL4, TSPOAP1, KIZ, RIMBP3, DKK1, PTEN, F13A1, BDKRB1, PRELP, C6orf141, RPL7, DUOXA1, RSPO1, EPYC, EFNB1, C1QL1, RPS10-NUDT3, SNX8, SERPINH1, CX3CL1, KCNB1, ERG28, RPL10, ASPN, SIAE, RNASE4, SCUBE1, EMP3, MYEF2, WNT3, PCSK6, GSTM5, HSD17B7, ISG15, SOAT1, BCAM, CHRDL2, OPN3, HMGA2, IGFBP2, ARHGAP22, CDK18, MET, KRT34, GAD1, CRHBP, COXFA4L2, FGFR2, ZBTB25, TAFA5, BST2, GLYCTK, TNFRSF11A, COL6A6, RPL17, PPP4R4, SCN2B, ITPRIP, MASP1, SAMD9, TLE2, JDP2, TNS3, KRT86, SCD, SULF2, TMEM132B, CDH8, SLC25A27, CUBN, TSPAN2, RAC2, LOC100653049, B3GAT3, MYO1E, TET3, CD302, LOC110384692, GPC6, KBTBD8, EFNA1, INHBB, SERPINA3, PDZD4, IFI44, SPINT1, KAZN, STMN2, S100A1, IFIT2, CFD, MCOLN3, GPR39, RASGRP3, ALDH1L2, MX2, KCNT2, CCDC80, CDS1, KRTAP1-5, GK, CCL5, TRAPPC6A, HOMER3, CLSTN2, OASL, SYNJ2, IDO1, KCNG1, ANPEP, GDNF, TBX3, TMEM163, JAG1, ST3GAL6, FBXO44, HERC5, TMEM255B, GAL3ST3, IQSEC1, NLRC5, LTBP1, ARHGAP18, FBLN5, GABRE, CCNB1IP1, CTSK, FXYD1, PTH1R, TMT1B, LSS, LPL, ANXA10, DCBLD2, TBL1XR1, FEN1, PHF10, MLXIPL, TNNT1, C17orf107, KRT4, GAS1, THBS3, NME1, ABI2, NTRK2, IFI6, B3GNT8, HMGA1, GBP4, HID1, PMAIP1, STRIP2, SAMHD1, SMIM3, RP2, IFI27, TMEM233, EBF3, PHLDA2, IFIT1, TM7SF3, SDC2, TMEM178B, CIB2, ANXA8, TMEM51, ITGB2, SERPINI1, HAUS7, PPARGC1B, GALNT5, YY2, GOLGA8R, EFEMP1, TNFSF12-TNFSF13, CELF2, TUBG1, KRT8, MKNK2, NPTX1, DDX39A, JAK3, SHISA9, WWP2, SNCG, LBH, PDZRN3, CKS2, FMN2, SCNN1D, PTPRB, GMPR, FILIP1L, CREG2, PRRG4, PTCH1, DOP1B, MFSD1, PDGFC, RRAGC, FRMD5, INMT, TACR1, PGGHG, HOXA3, SLCO4A1, GOLGA8G, TACR3, MAGEL2, COL1A2, SAP130, GSTT2, SLC6A15, MGAT3, VAT1, SYT14, MYOZ3, GNPTAB, ABHD12, IL4I1, TRPM8, SAMD3, TTC9, PCSK2, ABLIM2, ADAM12, CNIH3, TGFBR1, ADAM23, TREX2, ARMC9, SEC14L6, EBF4, SOX9, CTSF, MAP4K4, DSC3, FGFBP2, C1QTNF3, NATD1, MTHFD2, B3GALT2, ZNF337, HRK, HHIP, CDK5RAP2, ABTB1, LRRN2, PGM5, RBM47, CCDC85A, CD1D, PPFIA4, IL33R, SMIM29, OAS1, SULT1A1, TSPAN12, IGSF1, RRS1, IGFBP7, IFI44L, SFRP4, SLC16A2, VAMP8, MAP7, MTFR2, MYO15B, AFF3, HMGCR, TPT1, SAMD11, CEACAM19, DPF3, CA9, NSUN7, PHLDA1, AREG, DAB1, CIDEB, GOLGA8N, TRIB2, TMEM200A, OPLAH, SGCG, HECW2, NTSR1, NRP1, GPAT3, EEF1A1, MLLT11, FAM180A, RPL4, ATP1B3, A2M, ARRDC4, DRD1, CIRBP, COL11A1, CTHRC1, LDLR, ARHGEF25, COL15A1, SPAG17, PHGDH, STARD4, OSBPL3, DNER, SLC47A2, FHL1, PDE8B, SLC2A9, SPOCD1, C4A, MX1, KLHL30, FABP5, RDH10, FOXP4, EBP, EPGN, C3AR1, FOXA1, SERPINA5, ADAM22, SIX1, INSIG1, MEIS3, PLXDC2, CCDC3, DRC3, ELOVL6, RECQL, CLSPN, MRAP2, HSPH1, PODXL, GCNT2, CTSC, GLIPR1, SPINT2, NEBL, PRRX2, MINAR1, TLR6, EEF2, GLRB, SST, STON1-GTF2A1L, USP18, UPK3BL2, ALX4, DTNA, SH2D5, RPL3, DSC2, ARPC1B, TPM1, OLFM2, SHF, LRATD2, CHST7, CCN2, GPR68, GIPR, TNK1, RPS3, RGMA, SBSPON, RIGI, CPED1, SARDH, TMEM217, HMGCS1, KCNQ5, SRRM3, TUBB3, NAV3, MSRA, EGF, SELPLG, RGS4, PSAT1, MSMO1, PPP1R3C, PRR5L, ECM2, PI4K2A, THSD4, KRTAP2-3, SOCS2, EIF3F, PCDHGC5, SCN2A, CYTIP, ITGA10, DOK5, ADGRL4, DRAM2, NEFM, TDRD7, MAP2, EMB, TUBB2B, ARRB1, CXCL11, VSIR, FOSL1, LIPG, CDC42EP5, LTBP4, TNFRSF12A, SHC3, PSMD2, MAOA, RAB23, RORC, ID4, ASAP3, PLA2G15, JADE2, OAS3, OAS2, FLVCR2, HERC6, ITIH6, SLC20A1, SYT1, GCHFR, FZD4, SAMD9L, GHR, RUMY4, NOS2, CEP170, FOXD2, ZNF22, DDX11, COL8A2, C14orf93, NCR3LG1, PLCL2, LGR5, MAN1A1, C1QTNF2, ENPEP, RPS8, RGS17, DPP3, PDE4A, IFIT3, HR, PLCXD2, APOE, FUCA2, VPS18, ST8SIA5, DIPK1B, COMP, FAP, PNLIPRP3, LAMA3, RAI2, ADCY8, HS3ST2, KCND3, DPP4, OR51E2, MICALL2, JPH2, MFF, DUOX1, WSB1, CCNG2, RBMS3, MXI1, CMPK2, RPL13A, CA3, RPL13, SETBP1, KIAA1614, MMP15, MDFI, PLS3, KRT7, DOCK10, CCDC68, TMEM150C, ITGA2, BAALC, FOS, SNAP25, TCF7L2, RPS23, PDP1, PBLD, ELANE, NOP53, IFNE, PSG5, GSDMB, CROCC, BRCA2, COL9A3, TMC6, DUOX2, SH2B3, MAGED4, RPL15, GSTM1, GLMP, INA, FAM20C, QPCT, MAP1A
Column: CTM2-15-e70322-s003.xlsx-sheet1-SYMBOL

Paper: PMC12095184
